Paper: PMC10997053
Gene lists read by software from the paper's tables and supplementary files (Rummagene). Names were converted to human gene symbols, whatever the organism studied; row order is not kept.

Column: dmso-17-1511.nxml-Table_1-Name
Genes (16): CYP24A1, CYP26A1, CYP2E1, CYP7B1, CYP2B6, CYP1B1, CYP1A1, CYP8B1, CYP19A1, CYP2J2, CYP4F3, CYP1A2, CYP3A4, CYP2D6, CYP27A1, CYP7A1
